Source: Rummagene, which extracts columns of genes from supplementary tables. Genes are given as human symbols even where the study used another organism, and not in the table's order.

Genes (6): ATP8A2 CGAS FOXM1 KL PAX5 PTH1R
Column: BMRI2021-4682589.nxml--Gene_symbol
Caption: the aging-related prognostic signature is constructed by four genes: FOXM1, PTH1R, KL, and CGAS (**Table 2**)  Components of aging-related prognostic signatureFOXM1PTH1RPAX5KLCGASATP8A2

Paper: PMC8592697
